Paper: PMC10558456
Gene lists read by software from the paper's tables and supplementary files (Rummagene). Names were converted to human gene symbols, whatever the organism studied; row order is not kept.

Column: 41467_2023_41961_MOESM5_ESM.xlsx-Fig_6A-Unnamed_0
Caption: using one-way ANOVA with Tukey multiple comparison testing. Source data are provided as a **Source Data file**  Source Data
Genes (140): ADRM1 ANAPC1 ANAPC5 ANKZF1 ARMC8 ATXN3 AUP1 AURKA BAG6 CALR CANX CCDC47 CD2AP CDC16 CDC27 CDC34 COPS3 COPS4 CRBN CSNK1A1 CTNNB1 CUL1 CUL2 CUL3 CUL4A CUL4B CUL5 DCAF11 DDB1 DMAC2 DNAJB12 DNAJB2 DNAJC10 ECPAS ERLIN2 FAF1 FAF2 FBXO6 FBXO9 GID8 GSK3A HECTD1 HSP90B1 HSPA5 HSPB1 HUWE1 KIF14 LTN1 MAEA MTA1 NEDD4 NEDD4L NEMF NPLOC4 NSFL1C OS9 PBK PCBP2 PCNP PLAA PML PPP2CB PPP2R5C PSMA1 PSMA2 PSMA3 PSMA4 PSMA5 PSMA6 PSMA7 PSMB1 PSMB2 PSMB3 PSMB4 PSMB5 PSMB6 PSMB7 PSMC1 PSMC2 PSMC3 PSMC4 PSMC5 PSMC6 PSMD1 PSMD10 PSMD11 PSMD12 PSMD13 PSMD14 PSMD2 PSMD3 PSMD4 PSMD6 PSMD7 PSMD8 PSMD9 PSME4 PSMF1 RAD23A RAD23B RMND5A RNF34 SEL1L SGTA SHARPIN SKP1 SMURF1 STT3B STUB1 SYVN1 TBL1XR1 TMUB1 TRIM25 TRIP12 TRIP4 UBE2A UBE2C UBE2D3 UBE2G1 UBE2G2 UBE2H UBE2J1 UBE2K UBE2S UBE4A UBE4B UBQLN1 UBR1 UBR2 UBXN1 UBXN4 UBXN7 UCHL5 UFD1 USP14 USP19 VCP WDR26 YOD1 ZNF598

Column: 41467_2023_41961_MOESM5_ESM.xlsx-Fig_6B-Unnamed_0
Caption: using one-way ANOVA with Tukey multiple comparison testing. Source data are provided as a **Source Data file**  Source Data
Genes (177): ANXA7 ARL8B ATG10 ATG3 ATG4A ATG5 ATG7 ATM ATP2A2 ATP5IF1 ATP6V0A1 ATP6V0D1 ATP6V1A ATP6V1B2 ATP6V1C1 ATP6V1D ATP6V1E1 ATP6V1G1 ATP6V1H AUP1 BAD BAG3 BCAS3 CAPN1 CASP3 CDC37 CHMP1A CHMP1B CHMP2A CHMP3 CHMP4A CHMP4B CHMP5 CHMP6 CISD1 CISD2 CLTC CSNK2A2 CTSA CTSD CTTN DAP DDRGK1 DNM1L EEF1A1 EHMT2 EIF4G1 EIF4G2 EP300 EPG5 EXOC1 EXOC4 EXOC7 EXOC8 FBXO7 FIS1 FLCN FOXO3 FUNDC2 GABARAPL2 GAPDH GNAI3 GSK3A HAX1 HDAC6 HERC1 HGS HMGB1 HSP90AA1 HSPA8 HSPB1 HTRA2 HUWE1 IKBKG KAT8 KEAP1 LARP1 LEPR LGALS8 LRBA LRSAM1 MAP1LC3B MAP1S MAP3K7 MCOLN1 MTCL2 MTDH MTMR3 MTOR NEDD4 NOD1 NSFL1C OGT OPTN ORMDL3 PAFAH1B2 PARK7 PGAM5 PHB2 PIK3C3 PIK3R4 PIP4K2A PIP4K2C PLAA PRKAA1 PRKACA PSAP PSEN1 RAB1A RAB1B RAB23 RAB3GAP2 RAB7A RAB8A RB1CC1 RETREG2 RETREG3 RHEB RNF213 ROCK1 RPTOR RRAGC SCFD1 SEC16A SEC22B SH3GLB1 SLC25A5 SLC7A5 SMURF1 SNAP29 SNAPIN SNCA SNF8 SNRNP70 SNX5 SNX6 SPTLC1 SQSTM1 STAM STAM2 STAT3 STUB1 STX12 SUPT5H TBC1D17 TECPR1 TMEM59 TRAPPC8 TRIM5 TSG101 TSPO UBA5 UBQLN1 UBXN6 UFL1 UFM1 USP10 VAMP8 VCP VDAC1 VPS26A VPS33A VPS35 VPS36 VPS37A VPS4A VPS4B VPS51 VTA1 VTI1A WAC WDR24 WDR6 WDR81 YOD1 ZFYVE1 ZMPSTE24

Column: 41467_2023_41961_MOESM5_ESM.xlsx-Fig_6C-Unnamed_0
Caption: using one-way ANOVA with Tukey multiple comparison testing. Source data are provided as a **Source Data file**  Source Data
Genes (121): ABCB6 ACTR2 ANKFY1 ANXA2 AP1B1 AP1G1 AP1M1 AP2M1 AP2S1 AP3D1 ARL8B ATP6V0A1 ATP6V0D1 ATP6V1A ATP6V1D ATP6V1F ATP6V1H BLOC1S2 BLOC1S4 BORCS6 CALR CCT2 CCT8 CDC50A CHMP1A CHMP1B CHMP2A CHMP3 CHMP4A CHMP4B CHMP5 CHMP6 CLN6 CLTA CLTC CTSD DSN1 DTX3L DYNC1H1 DYNC1LI2 EPG5 FAF2 FLCN FLOT1 FNIP1 GAK GCC2 GDI2 GNAI3 GRN HDAC6 HEBP2 HEXB HGS HSP90AA1 HSP90AB1 HSPA8 IST1 KIF5B LAMTOR1 LAMTOR5 LARS1 LRBA LYN MCOLN1 MTOR MYH9 NAPG NDUFC2 NEDD4 NPC2 NSF PA2G4 PI4K2A PIK3C3 PIK3R4 PIP4K2A PLEKHF2 PPT1 PSEN1 RAB14 RAB27A RAB2A RAB7A RAP1B RB1CC1 RILP ROCK2 RPTOR RTN4 SDCBP SEC13 SEH1L SLC11A2 SLC35F6 SNAP23 SNAP29 SNAPIN SNCA SNX1 SNX2 SOD1 SQSTM1 STX7 TECPR1 TMEM106B TPP1 TSG101 TSLIG3A TUBB TUBB4B VAMP8 VAPA VCP VPS33A VPS35 VPS36 VPS4A VPS4B WDR11 WDR81

Column: 41467_2023_41961_MOESM5_ESM.xlsx-Fig_6D-Unnamed_0
Caption: using one-way ANOVA with Tukey multiple comparison testing. Source data are provided as a **Source Data file**  Source Data
Genes (72): AHSA1 APOA1 APOA2 BAG2 BAG6 BAX BCOR CDC37 CDK1 CDKN1B CHORDC1 DAXX DNAJA1 DNAJA2 DNAJA3 DNAJA4 DNAJB1 DNAJB12 DNAJB2 DNAJB6 DNAJC10 DNAJC2 DNAJC7 DNAJC8 DNAJC9 FAF1 FKBP4 FKBP5 HDAC2 HDAC6 HIKESHI HSF1 HSF2 HSP90AA1 HSP90AB1 HSP90B1 HSPA14 HSPA1A HSPA2 HSPA4 HSPA4L HSPA5 HSPA8 HSPA9 HSPB1 HSPD1 HSPE1 HSPH1 KPNB1 LMAN2 MVD NR3C1 NUP62 OGDH PDXP PPID PPP5C PTGES3 RPS3 SNCA SPN ST13 STIP1 STUB1 TFAM TFRC TOMM34 TPR TRAP1 TTC4 UNC45A USP19

Column: 41467_2023_41961_MOESM5_ESM.xlsx-Fig_6Ei-Unnamed_0
Caption: using one-way ANOVA with Tukey multiple comparison testing. Source data are provided as a **Source Data file**  Source Data
Genes (11): ATP7A CAT CCS GPX1 GSTP1 PARK7 PRDX1 PRDX2 PRDX3 PRDX4 PRDX5

Column: 41467_2023_41961_MOESM5_ESM.xlsx-Fig_6Eii-Unnamed_0
Caption: using one-way ANOVA with Tukey multiple comparison testing. Source data are provided as a **Source Data file**  Source Data
Genes (9): CAT CCS GPX1 PARK7 PRDX1 PRDX2 SOD1 TXN TXNRD1

Column: 41467_2023_41961_MOESM5_ESM.xlsx-Fig_6Eiii-Unnamed_0
Caption: using one-way ANOVA with Tukey multiple comparison testing. Source data are provided as a **Source Data file**  Source Data
Genes (29): ABCB6 ACOT7 ACOX1 AHSP AKR1C1 ATG5 ATG7 BLVRA BLVRB CBR1 CYP1B1 FTH1 FTL G6PD GCLC GCLM GPX1 IDH1 PARK7 PGD PRDX1 PSMA1 PSMB5 SQSTM1 SRXN1 TALDO1 TKT TXN TXNRD1

Column: 41467_2023_41961_MOESM5_ESM.xlsx-Fig_6_Fi-Unnamed_0
Caption: using one-way ANOVA with Tukey multiple comparison testing. Source data are provided as a **Source Data file**  Source Data
Genes (22): ABCB10 ABCB6 ALAD ALAS2 ATP5IF1 BLVRA BLVRB COX15 CPOX EIF2AK1 FECH FXN HMBS IBA57 PGRMC1 PPOX SLC11A2 SPTA1 SUCLA2 TSPO UROD UROS

Column: 41467_2023_41961_MOESM5_ESM.xlsx-Fig_6Fii-Unnamed_0
Caption: using one-way ANOVA with Tukey multiple comparison testing. Source data are provided as a **Source Data file**  Source Data
Genes (8): ALAD ALAS2 CPOX FECH HMBS PPOX UROD UROS

Column: 41467_2023_41961_MOESM5_ESM.xlsx-Fig_6G-Unnamed_0
Caption: using one-way ANOVA with Tukey multiple comparison testing. Source data are provided as a **Source Data file**  Source Data
Genes (102): ACAP2 ALS2 ANKFY1 AP3D1 ARF6 ARHGAP1 ARL1 ARL8B ATP6V0A1 ATP6V1A ATP6V1D ATP6V1F ATP6V1H BLOC1S2 CHMP1A CHMP1B CHMP2A CHMP3 CHMP4A CHMP4B CHMP5 CHMP6 CLTC CORO1C DCTN1 EEA1 EHD1 EPG5 EPS15 EPS15L1 FLNA GBF1 GCC2 GGA1 GOSR1 HEATR5B HGS HSPA8 ITSN1 LAMTOR1 MICALL2 PICALM PIK3C3 PIK3R4 PTPN23 RAB10 RAB11B RAB14 RAB35 RAB5A RAB6A RAB6B RAB7A RAB8A RAB8B RAB9A REPS1 RILP SAMD9 SNF8 SNX1 SNX12 SNX2 SNX27 SNX3 SNX5 SNX6 SNX8 SNX9 SPAG9 SQSTM1 STAM STAM2 STX12 STX5 TBC1D10B TBC1D17 TBC1D23 TMEM50A TOM1 TSG101 UBE2O UBXN6 VCP VPS26A VPS29 VPS33A VPS35 VPS36 VPS37A VPS4A VPS4B VPS51 VPS53 VTA1 VTI1A WASHC2A WASHC2C WASHC4 WDR81 WDR91 YKT6
